Paper: PMC8141138
Source: Rummagene, which extracts columns of genes from supplementary tables. Genes are given as human symbols even where the study used another organism, and not in the table's order.

Column: 12885_2021_8305_MOESM9_ESM.xlsx-uniCoxResult_Sig-id
Caption: SRSF5, CLASRP, CCDC12, SART1, and WDR83 significantly associated with survival of BRCA patients (Table **S9**)  Additional file 9: Table S9. Prognostic SFsR3
Genes (8): HSPA8, SRSF5, CCDC12, CLASRP, WDR83, SART1, SNRNP70, U2AF1L4

Column: 12885_2021_8305_MOESM3_ESM.xlsx-Table_S3_List_of_404_splice_fa-ACIN1
Caption: hundred and four SFs was obtained from the study of Seiler et al. (Table **S3**)  Additional file 3: Table S3. List of 404 splice factorsR3
Genes (396): ALYREF, PNN, SNRPG, FUBP3, SNURF, INTS4, U2AF2, DDX20, ZC3HAV1, INTS7, PCBP2, DHX34, MAGOH, RNF213, SRRT, SNRPA, CDC40, RALY, CSN3, MBNL3, MTREX, RBM26, DDX50, HNRNPDL, DDX27, ZRSR2, HNRNPU, SF3B5, INTS6, LSM2, SEC31B, RNF113A, BAG2, STEEP1, DHX16, ISY1, PRPF8, DNAJC8, HNRNPR, TNPO1, DHX30, SNRNP200, EIF3A, MFAP1, DDX3X, PPIL4, TAF15, RBM17, U2SURP, TRIM24, INTS6L, GPATCH1, SF3B1, CWC25, SRSF4, BUD13, NSRP1, WBP4, FAM50A, SF3B6, RBMS1, EFTUD2, SRSF8, SNRPB2, SNRNP35, ZMYM3, SNRNP70, HNRNPA1, ZCCHC8, SNRPB, SMU1, LSM3, SNRPA1, SF3A2, INTS3, CELF5, GPATCH8, SNRNP27, LSM5, PSIP1, HSPA1B, INTS5, RNPC3, PRPF39, C9orf78, GRSF1, CIRBP, KHDRBS3, SNW1, SSB, MSI2, YJU2B, DHX40, HNRNPLL, SNRNP48, ELAVL4, SRSF12, DHX15, RAVER1, DDX5, TXNL4A, DHX9, RACK1, ZNF346, SF3B2, FRG1, NELFE, DDX23, IGF2BP3, SRSF9, SFPQ, SMN1, NCBP2, PHF5A, MBNL2, EIF2S2, AGGF1, ZCRB1, RBM14, CDK10, DDX3Y, TRA2B, PRPF40A, PABPC1, RBFOX2, FUS, DHX36, RBM15, PRPF38A, RBM3, NOSIP, CLASRP, KHSRP, SNRNP25, ZBTB35, RBM39, SRSF5, RNPS1, PDCD7, SRRM1, CCAR1, NOVA2, SYNCRIP, HNRNPH2, HNRNPA0, DDX19A, PPP1CA, PCBP3, CELF3, LUC7L2, U2AF1L4, NAA38, TFIP11, SRSF3, NCBP1, UBL5, GPATCH3, CWC15, QKI, HNRNPUL2, WTAP, PUF60, THOC5, LSM8, RBM23, SNIP1, PRPF3, SRSF10, PPP1R8, DHX35, PRMT5, PSEN1, ZCCHC10, ZNF207, HSPA1A, SNRPE, NKAP, CLK1, RNF20, FMR1, RBMX2, SRSF2, SNRPN, PRPF19, NOVA1, RNF40, LSM6, INTS1, CLNS1A, USP39, HNRNPM, PRPF4, FUBP1, CELF4, EIF4A3, SUGP1, YBX1, SF3B3, CCNQ, THRAP3, TOPORS, BCAS1, ELAVL3, DDX1, YJU2, HNRNPC, RBM4, TOE1, MBNL1, RBM5, THOC7, PPIH, TIAL1, SRSF6, PPIL1, CDC5L, PLRG1, SNRPD2, SYF2, LUC7L3, C1QBP, CELF1, CTNNBL1, HSPA8, RBM42, SPEN, RBMXL2, PAXBP1, SNRPF, HNRNPUL1, CACTIN, HNRNPA2B1, THOC1, MOV10, SMNDC1, NUMA1, PPM1G, GPKOW, RBM8A, WDR77, PPIL2, DDX39B, TOP1MT, PRPF40B, DNAJC6, SNU13, TRA2A, RAVER2, SNRPD1, ZMAT5, SLU7, PRP4K, SF3A3, SF3A1, ZNF326, SDE2, RBM45, HNRNPH3, PCBP4, DDX6, PTBP1, CCAR2, SRSF1, ILF2, TCERG1, CPSF6, SNRNP40, ZC3H18, LSM10, ZFR, GEMIN5, MATR3, SART1, HNRNPL, HSPB1, SRSF7, SAP30BP, BCAS2, LUC7L, SRSF11, CDK12, TRIR, HNRNPAB, ZC3H4, CD2BP2, RBM15B, THOC2, HNRNPD, HTATSF1, HNRNPF, EEF1A1, HNRNPCL1, SNRPD3, ELAVL2, NUDT21, FAM32A, NONO, PRPF31, KIN, LSM7, DDX19B, RBM25, ILF3, LSM1, FRA10AC1, KHDRBS1, VIRMA, DDX41, DDX21, PRCC, PRPF6, SRPK2, THOC6, SREK1, XAB2, CCDC12, RBM47, TIA1, ARGLU1, PPIL3, PQBP1, ELAVL1, CLK2, HNRNPA3, ZMAT2, DHX38, CWC27, ZC3H13, SRPK3, TTC14, NRIP2, ESS2, SNRPC, SAP18, CELF6, HNRNPH1, THOC3, DHX8, FAM50B, PPIG, RBM4B, AQR, RBM22, RBM10, RBM27, DDX39A, SRPK1, CELF2, SF3B4, DDX46, CFAP20, RNF34, MSI1, DHX57, BUD31, HNRNPK, BUB3, CLK4, YBX3, SRRM2, CHERP, RALYL, LSM4, JUP, CRNKL1, CDK11A, GEMIN2, DDX17, PRPF38B, ZNF830, IK, SF1, CWC22, DDX18, WBP11, RBBP6, RBMXL1, RBMX, RBM7, PRPF18, WDR83, DDX42, MYEF2, CLK3, NCBP3, LENG1, U2AF1, PTBP2, MFSD11, PPWD1, PCBP1, GPATCH11, PPIE, ZC3H11A, PTBP3, HSPA5

Column: 12885_2021_8305_MOESM6_ESM.xlsx-Tumor-vs-Normal_limma_Dif-row_names_tT
Caption: tissue, there are 57 genes upregulated and 215 genes downregulated in BRCA tissues (Table **S6**)  Additional file 6: Table S6. Differential expressed genesR3
Genes (272): CAV1, MMP13, NRN1, CES1, CKS2, RRM2, PI15, TNS1, KIFC1, ACKR1, SPX, TPX2, IL33, MYOC, MMRN1, SYNM, MEOX1, MAOA, ITIH5, SAA2-SAA4, KRT5, NKAIN1, GPC3, LPL, TAT, GJB2, SAA1, PIGR, CTHRC1, LEP, ABCA8, ACSL1, SLC2A4, CRYAB, AOC3, LRRC15, NTRK2, ID4, FOSB, DCN, ECRG4, RBP4, KRT19, SVEP1, CEACAM6, SRPX, PLAAT5, NNAT, MYLK, CDK1, CX3CL1, ANXA1, ANGPTL4, LHFPL6, BTNL9, FZD4, TNMD, HSPB6, CD36, GYG2, GALNT15, ACTG2, CEP55, ISG15, OPRPN, MFAP4, PIP, APCDD1, PITX1, TMEM100, CAV2, MAMDC2, COX7A1, BIRC5, DEPP1, ITM2A, MYBL2, KCNIP2, CCDC3, UBE2C, UBE2T, PPP1R14A, GPAM, AQP7, FMO2, SYNPO2, COL17A1, MYH11, HLF, ENPP2, ABCA9, CXCL2, AKR1C2, PCK1, KIF4A, TMEM132C, TNXB, CXCL10, CA4, KRT17, JCHAIN, NUSAP1, TK1, CFD, FAM107A, CCL28, IFI6, EGFR, FN1, ISM1, DMD, KLF4, MEOX2, TMEM37, ITGA7, GPD1, S100P, MTURN, RGS2, KRT15, ADH1B, KIF20A, PDK4, CIDEA, FHL1, ASPNAT, S100A14, MMP9, ZFP36, SNCG, LRRN4CL, CA3, AKR1C1, APOD, CTXN1, HBB, TXNIP, CLEC3B, FOXM1, TGFBR3, CNTFR, KRT8, ZWINT, SCN4B, AKR1C3, ADH1C, KLF15, COL10A1, HOXA5, FAXDC2, PAMR1, LYVE1, PPP1R1A, ADIPOQ, FABP4, MATN2, THRSP, TRARG1, H2BC5, LIPE, SEMA3G, NEK2, ADAMTS1, CD300LG, COMP, SPRY2, PPARG, KRT14, ATP1A2, TSPAN7, NPR1, FOS, PTTG1, TIMP4, MME, SAA2, PTN, SCARA5, OXTR, BGN, DPT, ADAMTS5, NDRG2, TOP2A, EBF1, TNNT1, CLDN5, PRELP, ASF1B, AKAP12, CLMP, HBA2, SORBS1, COL11A1, DST, TF, CLDN8, SOD3, PLIN4, MT1X, LIFR, PAFAH1B3, MRAS, IGFBP6, GSN, PLIN1, CENPF, PYCR1, ALDH1A1, CST1, EFEMP1, GHR, CCL21, CDO1, DDR2, PALMD, EGR1, EEF1A2, DGAT2, SFRP1, RBP7, GPIHBP1, LGALS12, ACVR1C, G0S2, MISP, WIF1, OGN, SLIT3, CHRDL1, KIT, RERGL, CCDC69, MAOB, ACACB, MMP1, LAMB3, MUCL1, COL1A1, SLC19A3, GABRP, INHBA, PBK, MMP11, PLAC9, PCOLCE2, C14orf180, CIDEC, VIT, GLYAT, IRX1, TGFBR2, PI16, HSPB7, PDE2A, KLK5, AQP1, CAVIN2, CDC20, ANGPTL1, CCNB1, TP63, FGF2, VEGFD, STAC2, DUSP1, GPX3, CNN1, CALB2, MUC1, LMOD1, S100B

Column: 12885_2021_8305_MOESM8_ESM.xlsx-corResult-SF
Caption: with 20 AS events, whereas 34 SFs positively correlated with 35 AS events (Table **S8**)  Additional file 8: Table S8. Correlation between AS events and SFsR3
Genes (44): FUS, SPEN, SRPK1, NOVA1, GPATCH8, SF3A2, RBM42, CDK10, RBMS1, SRSF5, SART1, CCDC12, UBL5, DDX3X, HSPA8, PQBP1, CLASRP, LUC7L, LENG1, SNRNP70, CLK1, CIRBP, CACTIN, DHX9, SUGP1, CSN3, CLK4, WDR83, YJU2B, U2AF1L4, RBM25, LSM7, ISY1, SDE2, TNPO1, SNRPA, RBM5, DDX46, PRPF39, DDX39B, FAM50A, RBM47, EIF3A, DDX6
